Paper: PMC13763670
Gene lists read by software from the paper's tables and supplementary files (Rummagene). Names were converted to human gene symbols, whatever the organism studied; row order is not kept.

Column: v1.xml-Table_3-Gene_Symbol
Genes (20): BRCA1 BUB1B CDC45 CDC6 CDCA8 CDK2 CDT1 CXCL12 DNA2 IL12A LBP MCM8 MME MMP1 MMP11 MMP13 MYD88 RAD51 RGCC TTK

Column: v1.xml-Table_4-Gene_Symbol
Genes (25): ATP5F1D BICRA BICRAL CST3 ERCC6 HLA-A HLA-B HLA-E IFI6 LRRC4 NDUFA3 NOTCH1 OAS1 PLXNA3 PMPCB SEC11A SEC11C SERPING1 SHANK3 SPCS1 SPCS2 SPINT2 SRCAP SUPT16H TIMP1
